Paper: PMC10315755
Gene lists read by software from the paper's tables and supplementary files (Rummagene). Names were converted to human gene symbols, whatever the organism studied; row order is not kept.

Column: CAM4-12-13019-s001.docx-0-Name_of_genes
Caption: CDH1, PTEN, RAD51C, CHEK2, ATM, BRIP1, RAD50, BARD1, MUTYH, MRE11A, NBN, MLH1, MSH2, MSH6, PM**S1**  Tables S1–S6  Click here for additional data file
Genes (21): ATM, BARD1, BRCA1, BRCA2, BRIP1, CDH1, CHEK2, MLH1, MRE11, MSH2, MSH6, MUTYH, NBN, PALB2, PMS1, PMS2, PTEN, RAD50, RAD51C, STK11, TP53
